Paper: PMC11165796
Gene lists read by software from the paper's tables and supplementary files (Rummagene). Names were converted to human gene symbols, whatever the organism studied; row order is not kept.

Column: 12890_2024_Article_3072.nxml-Table_1-Gene
Genes (7): CCT3 GAPDH RPL4 RPL8 RPLP0 RPS16 RPS2

Column: 12890_2024_Article_3072.nxml-Table_2-DMNC
Genes (10): EIF3H EIF3I EIF3M EIF6 IFRD2 PSMD11 RPL17 RPLP1 RPLP2 RPS27L

Column: 12890_2024_Article_3072.nxml-Table_2-MNC; 12890_2024_Article_3072.nxml-Table_2-Degree
Genes (10): CCT3 CCT7 RACK1 RPL23 RPL4 RPL5 RPL8 RPLP0 RPS16 RPS2

Column: 12890_2024_Article_3072.nxml-Table_2-EPC
Genes (10): CCT3 CCT5 CCT7 RACK1 RPL4 RPL5 RPL8 RPLP0 RPS16 RPS2

Column: 12890_2024_Article_3072.nxml-Table_2-BottleNeck
Genes (10): CCT3 CDH1 CLTC HSP90B1 KDM1A RACK1 RPL23 RPL8 SNRPG XBP1

Column: 12890_2024_Article_3072.nxml-Table_2-EcCentricity
Genes (10): GPX4 HSP90B1 HSPA5 KRTCAP2 MRPL24 PKM SRPRB SSR3 WDR12 XBP1

Column: 12890_2024_Article_3072.nxml-Table_2-Closeness
Genes (10): CCT3 HSPA5 HSPD1 RACK1 RPL23 RPL4 RPL8 RPLP0 RPS16 RPS2

Column: 12890_2024_Article_3072.nxml-Table_2-Radiality
Genes (10): CCT3 CCT7 HSPA5 HSPD1 RACK1 RPL23 RPL4 RPL8 RPLP0 RPS2

Column: 12890_2024_Article_3072.nxml-Table_2-Betweenness
Genes (10): ALDH18A1 CCT3 CDH1 CLTC HSPA5 HSPD1 RACK1 SEC61A1 TUFM XBP1

Column: 12890_2024_Article_3072.nxml-Table_2-Stress; 12890_2024_Article_3072.nxml-Table_2-ClusteringCoefficient
Genes (10): CCT3 CDH1 HSPA5 HSPD1 RACK1 RPL8 RPLP0 SEC61A1 TUFM XBP1
